Gene lists read by software from the paper's tables and supplementary files (Rummagene). Names were converted to human gene symbols, whatever the organism studied; row order is not kept.

Genes (10): HELZ KDM6A MSRB1 NDP PDZD8 PPP5C RBM12 SEC16A SLC25A12 UBA2
Column: viruses-12-01279.nxml--Integration_Site
Caption: we will describe some of commonly used HIV latently infected cell clones (summarized in **Table 2**)  Examples of HIV latency clonesmultipleNDFUBP/NEXNPPP5CSEC16AUBA2KDM6AMAT2aSLC25A12SEPX1RBM12PDZD8HELZ

Paper: PMC7696534
